Paper: PMC5084394
Gene lists read by software from the paper's tables and supplementary files (Rummagene). Names were converted to human gene symbols, whatever the organism studied; row order is not kept.

Column: 12917_2016_Article_870.nxml--Unnamed_0
Caption: The regulated genes and fold changes are summarized in Table **1**  Fold change in gene expression of selected immune genes after LPS challenge5 h<0.001CD14MyD88TRAF6IFN-pathwayCytokines and chemokinesIL8CCL5IL18IL1RNITGB2MHCII
Genes (11): HP, IFI6, IFIT1, ISG15, ISG20, LCN2, LTF, MX1, OAS1, S100A9, SOD2

Column: 12917_2016_Article_870.nxml--mRNA_fold_change_1
Genes (7): CCL5, CD14, CXCL8, IL18, IL1RN, ITGB2, TRAF6

Column: 12917_2016_870_MOESM1_ESM.docx-0-Abbreviation
Genes (15): BPI, CCL20, CCL3, CCL5, CD14, CXCL8, IFNG, IL10, IL18, IL1B, IL1RN, IL6, TLR4, TNF, TRAF6

Column: 12917_2016_870_MOESM1_ESM.docx-1-Abbreviation
Genes (16): BAX, BCL2, CASP3, CXCL10, HP, IFI6, IFIT1, IFNB1, ISG15, ISG20, LCN2, LTF, MX1, OAS1, SOD2, STAT1

Column: 12917_2016_870_MOESM1_ESM.docx-2-Abbreviation
Genes (15): ACACA, ACTB, ALAS1, C3, GAPDH, HMBS, HPRT1, HSP90AA1, HSPA1A, ITGAM, ITGB2, MMP8, S100A9, STIP1, TICAM1
